Source: Rummagene, which extracts columns of genes from supplementary tables. Genes are given as human symbols even where the study used another organism, and not in the table's order.

Genes (1409): AAAS, AARS1, AARS2, AASDH, ABCB7, ABCB8, ACAA2, ACAD9, ACAP1, ACAT1, ACAT2, ACBD6, ACD, ACOT2, ACOT7, ACOX3, ACP3, ACSF2, ACTL6A, ACTR1B, ACTR6, ACYP1, ADAM15, ADAP1, ADGRG5, ADK, AGA, AGGF1, AGK, AGPS, AHI1, AIFM1, AIRIM, AK6, AKIP1, ALCAM, ALDH16A1, ALDH18A1, ALDH7A1, ALG1, ALG5, ALG8, ALMS1, ALYREF, ANAPC10, ANAPC15, ANAPC2, ANAPC7, ANKRD26, ANKRD28, ANKRD36, ANKRD36B, ANKRD39, ANKRD54, ANLN, AP1G2, AP4M1, APEX2, APOBEC3B, APOO, AREG, ARHGAP11A, ARHGAP33, ARHGEF39, ARL13B, ARL3, ARL4D, ARL6IP6, ARMC10, ARMC6, ASF1A, ASF1B, ASH2L, ASPM, ASRGL1, ASTE1, ASXL1, ATAD2, ATAD3A, ATAD3B, ATAD5, ATF1, ATIC, ATL2, ATP23, ATP6V0E2, ATPAF1, ATRIP, AUNIP, AURKA, AURKB, AUTS2, B4GALT4, BABAM2, BACC1, BAG2, BANK1, BARD1, BBS7, BCAT2, BCKDHA, BCL2, BCL2L12, BCL7A, BCL7C, BDH1, BEND5, BIRC5, BLM, BNIP1, BOLA1, BOLA3, BOP1, BORA, BRCA1, BRCA2, BRCC3, BRD7, BRD8, BRF2, BRI3BP, BRIX1, BRPF1, BSCL2, BTG3, BUB1, BUB1B, BUD13, C11orf24, C11orf98, C12orf43, C12orf75, C15orf61, C1orf122, C1orf174, C1orf35, C21orf58, C2orf69, C4orf33, C4orf46, C6orf136, C8orf76, C9orf40, CALHM2, CARHSP1, CASP6, CASP8AP2, CBFB, CBX5, CC2D1A, CCDC14, CCDC167, CCDC18, CCDC25, CCDC28B, CCDC34, CCDC51, CCDC86, CCHCR1, CCNA2, CCNB1, CCNB1IP1, CCNB2, CCNE2, CCNF, CCNK, CCNQ, CCP110, CCR2, CCSAP, CD101, CD1C, CD1E, CD2, CD2BP2, CD69, CD7, CD79B, CDC20, CDC23, CDC25B, CDC25C, CDC26, CDC27, CDC45, CDC6, CDC7, CDCA2, CDCA3, CDCA4, CDCA5, CDCA7, CDCA7L, CDCA8, CDK1, CDK10, CDK16, CDK2, CDK5, CDK5RAP1, CDK5RAP2, CDKAL1, CDKN2AIP, CDKN2D, CDKN3, CDT1, CENPA, CENPC, CENPE, CENPF, CENPH, CENPK, CENPL, CENPM, CENPN, CENPO, CENPP, CENPQ, CENPU, CENPW, CEP128, CEP131, CEP135, CEP15, CEP152, CEP192, CEP20, CEP295, CEP41, CEP43, CEP55, CEP57L1, CEP78, CEP83, CEP85, CES1, CETN2, CETN3, CFAP119, CFAP20, CFAP298, CHAC2, CHAF1A, CHAF1B, CHCHD4, CHD1L, CHEK1, CHEK2, CHMP7, CHRAC1, CHRFAM7A, CHST14, CHST2, CHTF18, CIAO3, CIAPIN1, CIDEB, CIP2A, CISD1, CIT, CKAP2, CKAP2L, CKAP5, CKS1B, CLEC11A, CLECL1, CLK2, CLN6, CLPB, CLSPN, CMPK2, CMSS1, CNOT10, CNOT11, CNOT9, CNTLN, COASY, COL9A2, COPG2, COPRS, COPS7B, COPS8, COQ2, COQ4, COQ5, COQ7, COQ9, CPAP, CPOX, CPSF3, CPSF4, CRAT, CRELD2, CRYBG1, CSE1L, CSTF1, CSTF2, CSTF3, CTNNAL1, CTPS1, CTSW, CTU2, CUL2, CUL3, CUTC, CWC27, CXXC1, CYB561D2, CYB5A, CYB5B, CYBRD1, CYP51A1, CYREN, DARS2, DBF4, DCAF15, DCAKD, DCPS, DCTPP1, DDA1, DDB2, DDX11, DDX49, DDX50, DDX55, DDX56, DEPDC1, DEPDC1B, DERA, DERL3, DHFR, DHRS13, DHRS4L2, DHTKD1, DIAPH3, DKC1, DLAT, DLD, DLGAP5, DLST, DMAC2, DNA2, DNAJA3, DNAJC21, DNAJC9, DOHH, DONSON, DPH2, DPH7, DPM1, DSCC1, DSN1, DTL, DTYMK, DUSP12, DVL2, DYNC2I2, E2F1, E2F2, E2F7, E2F8, EAF2, EBNA1BP2, EBP, ECHDC2, ECI1, ECSIT, ECT2, EDC4, EED, EEF1AKMT1, EEF1AKMT2, EEF1E1, EFCAB11, EFL1, EFNA4, EFNB1, EGLN2, EHBP1, EIF1AD, EIF2B3, EIPR1, ELF4, ELK1, ELP6, EMC9, EMSY, ENHO, ENOPH1, ENOSF1, EPB41, EPB41L2, ERAL1, ERCC4, ERG28, ERGIC2, ERI3, ERVK3-1, ESCO2, ESPL1, ESYT2, EXOSC1, EXOSC10, EXOSC2, EXOSC3, EXOSC6, EXOSC7, EXOSC8, EXOSC9, EZH2, F8A1, FAABTP, FADD, FADS1, FADS2, FAF1, FAHD2A, FAM111A, FAM111B, FAM76B, FANCA, FANCB, FANCD2, FANCG, FANCI, FANCL, FANCM, FARSB, FASTKD4, FBLN1, FBLN2, FBXO22, FBXO4, FBXO5, FCER1A, FEN1, FH, FIGNL1, FILIP1L, FIRRM, FLT3, FN3KRP, FOXM1, FOXRED1, FPGS, FSAF1, FTSJ1, FUNDC1, FZD2, FZR1, G2E3, GALM, GALNT3, GAPT, GAR1, GART, GAS2L3, GATB, GATD1, GCDH, GCHFR, GCSH, GEMIN2, GEMIN4, GEMIN5, GEMIN6, GEN1, GFER, GGH, GINS1, GINS2, GINS3, GINS4, GLMN, GLRX2, GLRX5, GLT8D1, GMDS, GMEB1, GMNN, GMPPA, GMPPB, GMPS, GNB5, GNL2, GOLPH3L, GON7, GOT1, GOT2, GPALPP1, GPATCH4, GPN1, GPN2, GPS2, GPSM2, GPX7, GRK6, GSS, GSTM1, GSTZ1, GTF2E2, GTF2F2, GTF2H2, GTF2H2C, GTF3C5, GTPBP3, GTPBP4, GTPBP6, GTPBP8, GTSE1, GXYLT1, H1-5, H2AC11, H2AC12, H2AC13, H2AC14, H2AC16, H2AC17, H2AC20, H2AC21, H2AC4, H2AC8, H2AX, H2BC11, H2BC15, H2BC18, H2BC9, H3C10, H3C14, H3C15, H3C2, H3C3, H3C7, H3C8, H4C4, H4C6, HAAO, HACD1, HACD3, HACL2, HARS1, HARS2, HAT1, HAUS1, HAUS2, HAUS3, HAUS5, HAUS6, HAUS8, HBS1L, HCCS, HDAC3, HDDC3, HDGFL2, HDGFL3, HEATR6, HELLS, HENMT1, HGH1, HILPDA, HIRIP3, HJURP, HLTF, HMBS, HMCES, HMGB3, HMGN4, HMGXB4, HMMR, HMOX2, HNRNPLL, HPF1, HPS6, HRAS, HROB, HSPA13, HSPBP1, HTRA2, HYI, HYLS1, IARS1, ICMT, IDH3A, IER3IP1, IFI27L1, IFRD2, IFT22, IFT52, IFT57, IGF2BP1, IGFBP7, IL18, IMMP1L, IMMP2L, IMPA2, INAFM1, INCENP, ING2, ING3, INIP, INSR, INTS10, INTS13, INTS14, INTS7, INTS9, IPO13, IPO5, IPO9, IQCB1, IRF4, ISG20L2, ISOC1, ISOC2, ISY1, ITGB3BP, ITGB7, JADE1, JMJD8, JPT2, KANSL2, KATNA1, KCNE5, KCNMB1, KCTD17, KDM1A, KEAP1, KIAA1586, KIF11, KIF14, KIF15, KIF17, KIF18A, KIF18B, KIF20A, KIF20B, KIF22, KIF23, KIF2C, KIF4A, KIFC1, KLHDC4, KLHL22, KLHL7, KMO, KMT5C, KNL1, KNSTRN, KNTC1, KRI1, KRR1, LAPTM4B, LAS1L, LEO1, LETM1, LIG1, LILRA1, LIN52, LIN54, LLPH, LMNB1, LMNB2, LRR1, LRRC14, LRRC23, LRRC40, LRRC42, LRRC45, LRRC47, LRRCC1, LTV1, LYAR, MACROD1, MACROH2A2, MAD2L1, MAD2L1BP, MAGEF1, MAGOHB, MAIP1, MAK16, MALSU1, MAP2K5, MAP3K20, MAP4K1, MAP7D3, MARVELD1, MASTL, MATK, MBIP, MBOAT2, MCAT, MCCC1, MCM10, MCM2, MCM3, MCM4, MCM6, MCM7, MCM8, MCOLN2, MCRS1, MDC1, MDFIC, MED20, MED21, MED30, MELK, METAP1, METTL1, METTL17, METTL4, MGAT2, MGME1, MICB, MIS12, MIS18A, MIX23, MKI67, MKRN2, MKS1, MLH1, MLST8, MMAB, MMS19, MMS22L, MMUT, MNAT1, MND1, MOB3B, MOCS2, MPHOSPH9, MRE11, MRGBP, MRM2, MRM3, MRPL2, MRPL38, MRPL39, MRPL42, MRPL46, MRPL48, MRPL58, MRPS10, MRPS11, MRPS14, MRPS18A, MRPS2, MRPS22, MRPS27, MRPS28, MRPS31, MRPS9, MRRF, MRTO4, MSH2, MSH3, MSH6, MSLN, MTA1, MTA2, MTA3, MTERF3, MTFP1, MTFR2, MTHFD1, MTRFR, MUTYH, MXD3, MYBL2, MYCBP, MYL6B, MYO19, MZT1, N4BP2, NAA15, NAA40, NAA50, NABP2, NAE1, NAPSA, NCAPD2, NCAPD3, NCAPG, NCAPG2, NCAPH, NCAPH2, NCBP1, NCKIPSD, NDC1, NDC80, NDUFA9, NDUFAF6, NDUFC2, NDUFS1, NEDD1, NEFH, NEIL3, NEK2, NELFCD, NEMP1, NEMP2, NET1, NFYB, NIBAN1, NIF3L1, NIP7, NIT2, NKG7, NMB, NME1, NNT, NOA1, NOC2L, NOC4L, NOL10, NOL11, NPM3, NPRL2, NR2C2AP, NREP, NRGN, NRM, NSD2, NSMCE2, NSMCE4A, NT5C3A, NT5DC2, NTAQ1, NTHL1, NTMT1, NUCB2, NUDCD1, NUDT15, NUDT2, NUDT8, NUF2, NUFIP1, NUP107, NUP133, NUP153, NUP155, NUP188, NUP205, NUP210, NUP37, NUP50, NUP54, NUP85, NUP88, NUP93, NUSAP1, NVL, NXT2, ODF2, OGFOD1, OGFOD3, OGG1, OIP5, OPN3, ORC1, ORC2, ORC3, ORC6, OXCT1, PAAF1, PABIR2, PABPC1L, PAF1, PAFAH1B3, PAGR1, PAICS, PAIP1, PAK1IP1, PAK4, PAM16, PAQR4, PARP2, PARPBP, PAXBP1, PBX3, PCBD2, PCGF6, PCID2, PCIF1, PCK2, PCLAF, PCNA, PCNT, PCYT2, PDCD7, PDE12, PDE4D, PDE7A, PDF, PDLIM1, PDRG1, PDS5B, PDSS1, PDSS2, PDZD11, PELP1, PEX19, PEX3, PFKP, PGAP2, PGM1, PGM2, PGP, PGRMC1, PHAX, PHETA2, PHF19, PHGDH, PHTF1, PI4K2B, PIDD1, PIGF, PIGU, PIGX, PIMREG, PKIB, PKIG, PKMYT1, PKP4, PLAA, PLGRKT, PLK1, PLK4, PLRG1, PM20D2, PMM1, PMS1, PMS2, PNO1, PNPT1, POC1A, POC5, POLA1, POLA2, POLD1, POLD2, POLD3, POLE, POLE2, POLQ, POLR1E, POLR1G, POLR2C, POLR2D, POLR3A, POLR3K, POMZP3, POP4, POP7, PPAT, PPIE, PPIL1, PPM1D, PPP1R14A, PPP1R14B, PPP1R8, PPP2R1B, PPP2R5D, PPP5C, PRADC1, PRC1, PREB, PRELID2, PRELID3B, PRIM1, PRIM2, PRIMPOL, PRKAG1, PRKRA, PRMT3, PRMT5, PRPF4, PRPS1, PRPS2, PRPSAP1, PRR11, PRR3, PSMC3IP, PSMD10, PSMD14, PSMG1, PSMG3, PSMG4, PSPC1, PSPH, PSRC1, PTCD3, PTPN7, PTTG1, PUDP, PURB, PWWP2A, PXMP2, PXMP4, PYROXD1, QDPR, QRSL1, QTGAL, RAB22A, RAB34, RABEP2, RABL6, RAC3, RACGAP1, RAD1, RAD17, RAD18, RAD51AP1, RAD51C, RAD51D, RAD54B, RAD54L, RAMAC, RANGAP1, RANGRF, RAP1GDS1, RARS1, RASSF7, RAVER1, RBBP8, RBFA, RBL1, RBM10, RCAN1, RCAN3, RCC1, RCC1L, RCCD1, RCN2, REC8, RECQL, RECQL4, RFC1, RFC2, RFC3, RFC4, RFC5, RFK, RFWD3, RHBDD2, RHNO1, RHOH, RIBC2, RIOK1, RLIG1, RMDN1, RMI1, RMI2, RNASE2, RNASEH1, RNASEH2A, RNF26, RNF34, RNGTT, RP9, RPA1, RPE, RPIA, RPL39L, RPP30, RPS6KA5, RRM1, RRM2, RRP1, RRP1B, RTCA, RUMY1, RUMY2, RUMY3, RUMY4, RUNX2, RUSC1, RUVBL1, RUVBL2, RXYLT1, S100B, SAAL1, SAC3D1, SACK1D, SACS, SAE1, SAP130, SAP30, SAPCD2, SAR1A, SARNP, SARS2, SASS6, SAXO6, SCAPER, SCCPDH, SCFD2, SCMH1, SCO2, SCRN1, SDHAF3, SDHAF4, SEC22C, SEC24B, SEH1L, SEL1L3, SENP5, SEPHS1, SEPTIN1, SEPTIN11, SFXN1, SFXN4, SGO1, SGO2, SHCBP1, SHMT1, SIGLEC5, SIGLEC6, SIGMAR1, SIRT6, SKA1, SKA2, SKA3, SKP2, SLC16A1, SLC16A7, SLC17A9, SLC19A1, SLC1A4, SLC25A1, SLC25A16, SLC25A17, SLC25A19, SLC25A24, SLC25A38, SLC25A40, SLC26A6, SLC27A5, SLC29A1, SLC2A1, SLC2A4RG, SLC35B1, SLC35B2, SLC37A4, SLC38A1, SLC39A8, SLC41A2, SLC41A3, SLC43A3, SLC52A2, SLC5A6, SLC61A1, SLF1, SMC2, SMC4, SMC5, SMC6, SMG9, SMIM13, SMIM19, SMN1, SMPD2, SMPD4, SMYD2, SMYD3, SNAI1, SNAPC1, SNAPC5, SNCA, SNRNP25, SNUPN, SNX4, SP2, SPAG5, SPATS2, SPC24, SPC25, SPDL1, SPHK2, SPIB, SPINT1, SPNS3, SPOUT1, SPRTN, SPTSSA, SQLE, SRD5A3, SRP68, SRPK1, SRPRB, SRSF8, SSBP4, ST14, ST3GAL3, ST3GAL4, STAG1, STAM, STIL, STIM2, STK26, STRADA, STX18, SUCLA2, SULF2, SUN2, SUPT3H, SUV39H1, SUZ12, SVIP, TADA1, TADA2A, TAF1B, TAF5, TAF6, TAF6L, TAF9B, TBC1D7, TBL2, TBL3, TBP, TCF19, TCOF1, TCTN3, TDP1, TEDC1, TEDC2, TELO2, TERF1, TEX30, TFAP4, TFB1M, TFB2M, TFDP1, TFPT, TGS1, THAP11, THAP3, THAP7, THEM4, THOC3, THOP1, TIFAB, TIMELESS, TIMM21, TIMM22, TIMM29, TIMM44, TIMM50, TIMM8A, TIPE1, TIPIN, TK1, TM7SF3, TMA16, TMED1, TMEM102, TMEM106C, TMEM156, TMEM203, TMEM209, TMEM220, TMEM222, TMEM38B, TMEM39B, TMEM60, TMEM68, TMEM71, TMEM9, TMEM97, TMX2, TMX4, TNPO3, TOE1, TOMM34, TOMM40L, TOP2A, TOP3A, TOPBP1, TOR1A, TP53, TP53BP2, TP53I13, TPGS2, TPX2, TRAF2, TRAF4, TRAIP, TRAP1, TRAPPC13, TRIAP1, TRIM11, TRIM14, TRIP13, TRIT1, TRMT10C, TRMT13, TRMT6, TRMU, TRNAU1AP, TRNT1, TROAP, TSEN15, TSEN54, TSFM, TSN, TSR1, TSR3, TST, TSTD1, TTC39C, TTC4, TTF1, TTF2, TTK, TTLL12, TUBG1, TUBGCP3, TXNL4B, TXNRD1, TYMS, UAP1, UBALD1, UBE2C, UBE2M, UBE2S, UBE2T, UBR7, UCHL5, UCK1, UCK2, UHRF1, UMPS, UNG, UPF3B, UPK3A, UQCC1, UQCC3, UQCC4, USB1, USP13, USP14, USP39, USP5, UTP11, UTP3, UTP4, VCF2, VCPKMT, VPS16, VPS26B, VPS4A, VRK1, VRK2, VSIG10, WARS2, WBP4, WDHD1, WDR18, WDR4, WDR41, WDR5, WDR54, WDR76, WDR83, WEE1, WHR1, WRAP53, WRAP73, WWOX, XPO7, XRCC1, XRCC4, XTBD1, YAF2, YARS1, YARS2, YDJC, YEATS4, ZC3H18, ZC3H3, ZC3H8, ZC3HC1, ZCCHC17, ZCCHC8, ZDHHC16, ZDHHC6, ZGRF1, ZNF10, ZNF138, ZNF143, ZNF296, ZNF326, ZNF367, ZNF503, ZNF574, ZNF639, ZNF668, ZNF714, ZNF738, ZNF76, ZNF789, ZNF85, ZNF90, ZNF92, ZNF93, ZUP1, ZW10, ZWILCH, ZWINT
Column: EMS211310-supplement-Table_S1.xlsx-C2-Cycling_DC

Genes (324): ABHD6, ACAP1, ACOT7, ACSL5, ACSS2, ADAM19, ADORA3, AGPAT1, AHI1, AIM2, ALOX15, ANPEP, AP1G2, AP1S3, AP3M2, AP4B1, APOL2, APOL3, ARHGAP31, ARSB, ASB2, ATP2A3, ATP6V0A2, B3GNT7, B4GALT4, BATF3, BCAT2, BCL6, BEND5, BTLA, BTN2A2, C10orf105, C1orf21, C1orf54, CADM1, CALCRL, CAMK2D, CAMK2G, CASP9, CBFA2T3, CCDC122, CCDC126, CCDC146, CCND1, CCSER1, CD226, CD38, CD40, CDCA7, CENPN, CHN2, CHRFAM7A, CHST2, CKB, CLCN4, CLEC1A, CLEC2B, CLEC9A, CLECL1, CLIC2, CLNK, CNFN, COMTD1, COXFA4L3, CRIP3, CRYBG3, CSKMT, CSRP1, CTNNAL1, CXCR3, CYFIP2, CYP2E1, CYP2S1, CYSTM1, CYYR1, DAPK2, DBN1, DCTPP1, DENND1B, DGAT2, DIPK2A, DLGAP4, DNASE1L3, DOP1A, DPP4, DST, DUSP18, DUSP4, ECE1, ECHDC2, EGLN2, EGLN3, ENOX1, ENPP1, EPB41, ERAP2, ERICH5, ESAM, FAH, FAM135A, FAR2, FARP2, FARS2, FBXO27, FHIP1B, FKBP1B, FLNB, FLT3, FMNL2, FNIP2, FRY, FUT8, GCSAM, GFOD1, GLTP, GNG7, GOLGA8B, GPR137B, GPR160, GPT2, GRAMD2B, GRAP2, H1-5, H2AC13, H2AC14, H2AC17, H3C10, HACD2, HLA-DOB, HLA-DQB2, HLA-F, HMGN4, HMOX2, HPS5, HSH2D, HSPBP1, HTR3A, IDH3A, IDO1, IFT57, IGFBP7, INF2, INPP5F, IQCE, IRAK2, ISG20, ISYNA1, ITGB7, KATNA1, KIAA0040, KIAA1958, KIF16B, KLHL22, LACC1, LDLRAD4, LIMA1, LMNA, LMNB1, LONRF1, LRRCC1, LRRK2, LY75, LYRM4, MACROH2A2, MAP2K6, MAP3K20, MAP3K4, MAP4K1, MAP4K5, MBOAT2, MCM7, MCOLN2, MTERF2, MVB12B, MYCL, MYO9A, NAA40, NAE1, NAPSA, NAV1, NBPF12, NCALD, NCKAP5, NCOA7, NEGR1, NET1, NIBAN1, NID1, NMB, NOP2, NT5C3B, NUBPL, NUP210, OAT, OXCT1, OXSR1, P2RY10, P2RY14, P3H2, PALM2AKAP2, PAQR8, PARM1, PAWR, PCLAF, PDE4B, PDE4DIP, PDE6D, PDLIM1, PDLIM7, PDP1, PELO, PIGZ, PIK3CB, PKIB, PLCD1, PLEKHA5, PLEKHM3, PLPP1, PMM1, PNMA1, POLA2, PON2, PPM1J, PPP1R14A, PPY, PRELID2, PTGER2, PTK2, PTPN22, PTPRCAP, PTTG1, QPCT, QRSL1, RAB11FIP4, RAB29, RAB30, RAB3IP, RAB7B, RBBP8, RCN2, REC8, REEP3, REPS1, RFPL4A, RFPL4AL1, RFTN1, RGCC, RHEX, RHOF, RMI1, ROBO1, RUBCNL, RUSC1, S100B, SCARF1, SEL1L3, SEPTIN11, SERPINB9, SERPINF2, SH3RF2, SIGLEC10, SLAMF7, SLAMF8, SLC24A4, SLC25A12, SLC25A20, SLC25A29, SLC38A1, SLC46A3, SLC66A1, SLC9A7, SNRNP25, SNX22, SP140, SPATS2, SPINT1, ST14, ST3GAL2, STK17A, STRADB, STX3, SULF2, SVIP, TACSTD2, TAP1, TAP2, THBD, THEM4, TIFAB, TK1, TLR10, TMEM102, TMEM14A, TMEM156, TMEM191B, TMEM191C, TMEM38B, TMEM97, TOMM34, TOP1MT, TOX, TP53RK, TPMT, TRERF1, TRIP6, TRPV2, TSLIG3B, TSPAN13, TSPAN15, TSPAN2, TSPAN33, TSTD1, UPK3A, USP1, VAC14, VAV3, WDFY4, WDR41, XCR1, ZBED3, ZDHHC18, ZEB1, ZNF296, ZNF366
Column: EMS211310-supplement-Table_S1.xlsx-C2-DC1

Genes (52): ADAM28, ADAM8, ALCAM, ARL4C, BCL7A, CCDC86, CD1C, CD1E, CD69, COL9A2, CYP2S1, FBLN2, FCER1A, FCGR2B, FILIP1L, FLT3, GEM, GPAT3, HLA-DOA, HLA-DQB2, IL18, IL18BP, IL1R2, IRF4, KCNMB1, KIF17, LGALS2, LPXN, MAP4K1, MOB3B, MSLN, NAPSA, NCKAP5, NDRG2, NR4A3, P2RY14, PKIB, PPP1R14A, PTGDR2, S100B, SLAMF8, SLC38A1, SNAI3, SPINT1, ST14, TCTN3, TLR10, TMEM156, TMEM273, TMEM8B, TVP23A, VOPP1
Column: EMS211310-supplement-Table_S1.xlsx-C2-DC2

Genes (7): CD2, CES1, MTMR11, NRGN, RNASE2, S100A8, UPK3A
Column: EMS211310-supplement-Table_S1.xlsx-C2-DC3

Genes (2051): AAAS, AAGAB, AAMDC, AAR2, ABCB7, ABHD10, ABHD16A, ABHD17B, ABHD18, ABHD4, ABI2, ABL1, ABL2, ABLIM1, ABRAXAS1, ACAA2, ACACA, ACAD8, ACAP1, ACAT1, ACAT2, ACBD3, ACBD6, ACLY, ACO1, ACOT13, ACOT2, ACOT7, ACSL3, ACSL4, ACTR10, ACTR1B, ACTR3B, ACTR8, ACY1, ACYP1, ADAM8, ADCK5, ADCY3, ADNP, ADNP2, ADORA2B, ADPRM, AEBP1, AEBP2, AFF2, AFG2A, AGA, AGBL5, AGGF1, AGL, AGPAT5, AK3, AK6, AKAP12, AKAP8, AKT2, ALDH16A1, ALDH18A1, ALDH1A1, ALDH4A1, ALDH6A1, ALG1, ALG12, ALG5, ALG8, ALKBH4, ALOX12, ALS2, AMHR2, ANGPT1, ANKIB1, ANKMY1, ANKMY2, ANKRD13C, ANKRD26, ANKRD27, ANKRD28, ANKRD36, ANKRD36B, ANKRD36C, ANKRD39, ANKRD49, ANKRD50, ANKRD54, AP1G2, AP2B1, AP4B1, APC, APH1B, APOBEC3B, APOBEC3C, APOBEC3F, APOC1, APOOL, AQR, ARB2A, ARFGEF2, ARHGAP6, ARID3B, ARL1, ARL13B, ARL16, ARL17B, ARL4D, ARL6IP6, ARMC1, ARMC8, ARMCX1, ARMCX6, ARMH1, ARSB, ARSG, ARSK, ASB1, ASB9, ASCC1, ASF1A, ASF1B, ASL, ASMTL, ASPH, ASPM, ASRGL1, ASTE1, ATAD2, ATAD2B, ATAD3A, ATAD5, ATE1, ATG4B, ATG5, ATG9A, ATIC, ATL1, ATP11B, ATP23, ATP2A3, ATP2B4, ATP2C1, ATP6V0A2, ATP7A, ATP9B, ATPSCKMT, ATXN7L3B, AURKA, B3GNT2, B4GALT3, BACC1, BACE2, BAG2, BAMBI, BAP1, BBS9, BCAT2, BCL2, BCL2L12, BCL2L13, BCL7A, BCORL1, BDH1, BDH2, BEND5, BET1, BET1L, BEX3, BICD1, BIN3, BIRC5, BKGD, BLMH, BLOC1S4, BLZF1, BMI1, BNIP1, BOD1, BOLA1, BOLA2-SMG1P6, BOP1, BORCS6, BPGM, BPHL, BPNT1, BRAF, BRCA1, BRD8, BRD9, BRIX1, BRPF1, BSCL2, BTG3, BTN3A2, BTRC, BUB1, BUD13, BYSL, C11orf98, C12orf75, C12orf76, C15orf61, C16orf54, C1GALT1, C1QTNF4, C1orf174, C1orf50, C21orf58, C2orf69, C4orf46, C5orf22, C6orf136, C8orf33, C8orf76, CAAP1, CACTIN, CALU, CAND1, CARHSP1, CARNMT1, CASP10, CASP2, CASP3, CASP6, CASP8AP2, CAVIN2, CBFA2T3, CBLL1, CBR4, CBX2, CBX5, CC2D1A, CCDC102A, CCDC125, CCDC127, CCDC137, CCDC14, CCDC15, CCDC152, CCDC167, CCDC171, CCDC18, CCDC25, CCDC28B, CCDC34, CCDC69, CCDC7, CCDC92, CCHCR1, CCNA2, CCNB1, CCNB1IP1, CCNB2, CCNC, CCND2, CCNJ, CCNT2, CD320, CD38, CD69, CD7, CD82, CDC16, CDC20, CDC23, CDC25A, CDC25B, CDC37L1, CDC42BPA, CDC42EP4, CDC6, CDC7, CDCA3, CDCA4, CDCA5, CDCA7, CDCA8, CDK1, CDK15, CDK17, CDK2, CDK5, CDK5RAP2, CDK6, CDK7, CDK8, CDKAL1, CDKN2AIP, CDKN2D, CDKN3, CDPF1, CDS2, CDT1, CDYL, CENATAC, CENPC, CENPH, CENPK, CENPM, CENPN, CENPO, CENPT, CENPU, CENPV, CENPW, CEP128, CEP131, CEP135, CEP162, CEP20, CEP290, CEP295, CEP44, CEP57L1, CEP68, CEP70, CEP83, CEP85, CERS6, CETN3, CFAP119, CFAP20, CFAP36, CFAP68, CHCHD6, CHD1L, CHD6, CHEK1, CHEK2, CHPF, CHPF2, CHRAC1, CHRNB1, CHST11, CHST12, CHST13, CHST14, CHTF18, CIAPIN1, CILK1, CINP, CIP2A, CKAP2, CKAP2L, CKAP4, CKAP5, CKB, CKS1B, CLASP1, CLC, CLCC1, CLEC11A, CLIP2, CLIP3, CLN3, CLN6, CLP1, CLU, CMAS, CMBL, CMPK2, CMSS1, CMTR2, CNKSR3, CNOT10, CNOT6, CNRIP1, CNST, CNTLN, COL4A5, COMMD3, COMMD7, COP1, COPG1, COPG2, COPS8, COQ4, COQ5, COQ8A, COQ8B, COQ9, COX15, CPA3, CPSF1, CPSF2, CPSF3, CPTP, CPXM1, CREB3L2, CREB3L4, CRPPA, CRY2, CRYGD, CSF2RB, CSNK1G3, CSPP1, CST7, CSTF1, CSTF2, CSTF3, CSTPP1, CTDSPL2, CTPS2, CTSW, CTU1, CUL1, CUTC, CWF19L1, CXCL2, CXXC5, CYB5B, CYFIP2, CYREN, CYTL1, DACH1, DALRD3, DAPK3, DBF4, DBF4B, DBN1, DCAF1, DCAF10, DCAF11, DCAF13, DCAF17, DCAKD, DCBLD2, DCPS, DCTN5, DCTPP1, DCUN1D5, DDHD2, DDX1, DDX11, DDX19B, DDX20, DDX23, DDX59, DENND11, DENND1B, DENND4C, DEPTOR, DESI2, DET1, DGCR2, DHCR24, DHCR7, DHFR, DHRS7B, DHRS9, DHX32, DHX40, DIAPH3, DIDO1, DIMT1, DIS3, DKC1, DLAT, DLC1, DLGAP4, DLST, DMAC2, DMAC2L, DMTF1, DNAAF2, DNAJB4, DNAJB9, DNAJC30, DNAJC9, DNAL4, DNALI1, DNASE1, DNMT3A, DNMT3B, DOHH, DOLPP1, DOT1L, DPAGT1, DPF2, DPH2, DPH7, DPM1, DPP3, DPP8, DPPA4, DPY19L3, DROSHA, DSCC1, DSN1, DSTYK, DTD1, DTWD2, DTYMK, DUS3L, DUSP10, DUSP11, DUSP12, DXO, DYM, DYNC2I1, DYNC2I2, DYNC2LI1, DYRK4, E2F3, EBAG9, EBNA1BP2, EBPL, ECD, ECHDC2, ECI1, ECI2, ECSIT, ECT2, EDARADD, EDC3, EDEM2, EEF1AKMT1, EEF1AKMT2, EFCAB11, EFEMP2, EFHC1, EFL1, EHMT2, EID2, EIF1AY, EIF2AK3, EIF2B4, EIF2B5, EIF2D, EIPR1, ELAC2, ELF4, ELMOD2, ELP1, ELP2, ELP4, ELP6, EMID1, EMILIN1, ENOSF1, ENPP3, ENTREP3, EPS15L1, EPX, ERAL1, ERCC3, ERCC5, ERCC6L2, ERCC8, ERG, ERG28, ERI1, ERI3, ESCO1, ETFRF1, EVA1B, EXD2, EXD3, EXOG, EXOSC10, EXOSC2, EXOSC8, EXT2, EXTL2, EZH2, F2R, FAAP100, FADS1, FADS2, FAF1, FAF2, FAH, FAHD2B, FAIM, FAM114A2, FAM117A, FAM124B, FAM13B, FAM20B, FAM216A, FAM217B, FAM219B, FAM220A, FAM222B, FAM227B, FAM228B, FAM229B, FANCA, FANCG, FANCL, FASTKD2, FASTKD4, FASTKD5, FBLN1, FBLN2, FBXL4, FBXO22, FBXO31, FBXO4, FBXO9, FEM1A, FEN1, FER, FHOD1, FIGNL1, FIRRM, FKBP11, FKBP1B, FLYWCH2, FMC1, FN3KRP, FNTB, FOCAD, FOSL1, FOXJ1, FPGS, FREM1, FRY, FTO, FUT8, FUZ, G2E3, GABPB1, GALC, GALE, GALNT1, GALNT6, GANAB, GAPT, GAR1, GART, GATA1, GATA2, GATB, GATD1, GCDH, GCHFR, GCSH, GDE1, GDF11, GEMIN2, GEMIN4, GEMIN5, GEMIN7, GEMIN8, GET1, GFI1B, GFOD2, GFPT1, GGH, GGT7, GIGYF2, GINS2, GKAP1, GLMN, GLT8D1, GMCL1, GMDS, GMNN, GMPPA, GMPPB, GMPR, GMPS, GNAI1, GNL1, GNL3L, GNPAT, GNPDA2, GNPNAT1, GOLGA2, GOLGA8B, GOLPH3L, GON7, GOT2, GPATCH1, GPHN, GPHRA, GPHRB, GPN1, GPR141, GPR174, GPR180, GPX7, GRAP2, GRB10, GRK4, GSE1, GSKIP, GSPT2, GSR, GSTZ1, GTF2A1, GTF2E1, GTF2H2C, GTF3C3, GTF3C5, GTPBP10, GTPBP3, GTPBP4, GTPBP8, GUCD1, GUF1, GXYLT1, H2AC13, H2AC14, H2AC15, H2AC17, H2AC4, H2AC8, H2AX, H2BC15, H2BC9, H3C2, H3C3, H4C11, H6PD, HACD1, HACD3, HACL1, HACL2, HARS1, HAT1, HAUS1, HAUS3, HAUS5, HAUS6, HBS1L, HDAC3, HDAC7, HDAC8, HDC, HDDC3, HDHD2, HDHD3, HDIP1, HEATR1, HECTD3, HECTD4, HELLS, HEMK2, HENMT1, HES1, HES6, HIBCH, HIC2, HIF1AN, HIGD1A, HILPDA, HINFP, HIRIP3, HJURP, HLTF, HMBOX1, HMGB3, HMGCR, HMGCS1, HMGN4, HMGN5, HMMR, HNRNPA1L3, HOMEZ, HOXA9, HOXB2, HPF1, HPGD, HPS6, HS2ST1, HS6ST1, HSD17B8, HSDL1, HSF2, HSH2D, HSPA13, HSPA14, HSPG2, HTRA2, HTT, HYAL3, HYI, IARS1, ICA1, ICAM4, IDNK, IFI27L1, IFRD2, IFT122, IFT27, IFT81, IFTAP, IGF2BP1, IGF2BP2, IGFBP7, IGLL1, IKZF2, IL33R, IL5RA, IMMP1L, IMPA1, IMPACT, INAFM1, ING4, INKA1, INO80C, INTS5, INTS8, INTS9, IP6K1, IPO11, IPO13, IPO5, IRGQ, ISOC1, ISOC2, ISY1, ISYNA1, ITFG2, ITGA2B, ITGB3BP, ITGB8, ITM2A, JADE1, JKAMP, JMJD4, KANSL1L, KAT5, KAT7, KATNA1, KATNAL1, KATNB1, KBTBD3, KBTBD4, KCNH2, KCNK17, KCNN4, KCTD15, KCTD20, KDM1A, KDM5B, KDM5C, KEAP1, KEL, KHNYN, KIAA1191, KIAA1586, KIF13A, KIF18B, KIF22, KIF27, KIF2C, KIF3A, KIFAP3, KIFBP, KIFC1, KIT, KIZ, KLF1, KLF12, KLHL20, KLHL28, KLHL7, KLHL9, KMT2A, KPNA3, KPTN, KRABD4, KRABD5, KRI1, KRR1, KRT1, L3MBTL2, LAPTM4B, LARP1B, LAS1L, LAT, LAX1, LBHD1, LCLAT1, LCMT1, LDAF1, LDAH, LDB1, LDLRAD3, LEF1, LEO1, LETMD1, LIG1, LIG3, LIN54, LMBR1, LMNA, LMNB1, LNPEP, LONRF1, LPIN1, LRBA, LRCH3, LRPPRC, LRR1, LRRC23, LRRC40, LRRC41, LRRC42, LRRC45, LRRC47, LRRC57, LRRC61, LRRC8B, LRRCC1, LRRFIP2, LTN1, LXN, LYAR, LYRM1, LYRM9, LYSET, LZTR1, LZTS2, MACIR, MACO1, MACROD1, MAD2L1, MAD2L1BP, MADD, MAGED1, MAGEF1, MAGEH1, MAGOHB, MAN2A2, MAP1A, MAP1LC3B2, MAP2K5, MAP3K7, MAP4K5, MAPK6, MAPK7, MAPK8, MARCHF8, MAST4, MATK, MAU2, MBD1, MBD5, MBNL3, MBOAT2, MBTD1, MBTPS1, MCAT, MCCC1, MCEE, MCFD2, MCM2, MCM3, MCM4, MCM6, MCM7, MCPH1, MCTP2, MDC1, MDN1, MED12, MED16, MED17, MED19, MED20, MED21, MED27, MED6, MED7, MEIS1, MEIS2, MELK, MEMO1, MEN1, MEST, METAP1, METAP1D, METTL14, METTL15, METTL17, METTL2B, METTL3, METTL8, MEX3A, MEX3B, MEX3C, MFGE8, MFN1, MFSD11, MGAT2, MGME1, MGST1, MIA3, MIB1, MIB2, MICU1, MICU2, MIEF1, MIER2, MIGA2, MINDY1, MINPP1, MIPEP, MIS12, MIS18A, MITF, MIX23, MKRN2, MLC1, MLH1, MLH3, MLLT10, MLLT11, MLLT3, MLST8, MLYCD, MMS19, MMUT, MND1, MOAP1, MOGS, MON1B, MORN2, MPHOSPH6, MPHOSPH9, MPL, MR1, MRGBP, MRM3, MRNIP, MRPL1, MRPL10, MRPL19, MRPL30, MRPL38, MRPL39, MRPL42, MRPL44, MRPL46, MRPL48, MRPL49, MRPS2, MRPS22, MRPS27, MRPS30, MRPS31, MRPS9, MRRF, MRS2, MRTO4, MS4A2, MS4A3, MSANTD3, MSH2, MSH6, MSI2, MSMO1, MSTO1, MTA1, MTA2, MTAP, MTFR1, MTFR1L, MTFR2, MTG1, MTHFD1, MTMR2, MTR, MTREX, MTRF1L, MTRFR, MTX2, MUS81, MUTYH, MYB, MYC, MYL11, MYL6B, MYNN, MZF1, MZT1, N4BP2, NAA16, NAA30, NAA35, NAA80, NAB1, NAB2, NABP2, NAE1, NARS2, NAT10, NBAS, NBPF26, NCAPD2, NCAPD3, NCAPG, NCAPG2, NCAPH, NCBP2, NCBP2AS2, NCBP3, NDC80, NDN, NDUFAF6, NDUFC2, NECAP1, NEDD1, NEK2, NELFA, NET1, NFE2, NFKBIB, NFU1, NGLY1, NHEJ1, NHLRC4, NIBAN2, NIPAL3, NIPSNAP1, NIT2, NKG7, NLE1, NLK, NLRP2, NLRX1, NMD3, NME6, NME7, NMNAT1, NMNAT3, NMT2, NOA1, NOB1, NOC3L, NOD1, NOL10, NOL11, NOL4L, NOMO3, NOP2, NPAT, NPIPB4, NPRL2, NPW, NR2C2, NREP, NRIP3, NSD2, NSF, NSMAF, NSUN2, NSUN4, NT5C3A, NT5DC1, NT5DC2, NTPCR, NTRK1, NUBPL, NUCB2, NUDCD1, NUDCD3, NUDT15, NUDT2, NUDT4, NUDT6, NUP133, NUP155, NUP35, NUP37, NUP43, NUP54, NUP88, NUP98, NUSAP1, OARD1, OBI1, OBSL1, OCIAD2, ODF2, ODF2L, ODR4, OGFOD1, OGG1, OMA1, ORAI2, ORC6, OSBP, OSBPL5, OSGIN2, OXCT1, OXLD1, P2RX1, PAAF1, PABIR3, PACRGL, PAICS, PAK4, PALM, PALM2AKAP2, PAM16, PAPSS1, PARG, PARP16, PATZ1, PAXIP1, PBDC1, PBXIP1, PCCA, PCED1A, PCGF3, PCGF6, PCLAF, PCNA, PCNX4, PCTP, PCYT2, PDCD2L, PDCD7, PDCL, PDE3B, PDE6D, PDE6G, PDE7A, PDE7B, PDIA5, PDIK1L, PDK1, PDK2, PDLIM1, PDLIM7, PDRG1, PDSS2, PDXDC1, PDZD8, PELI2, PELP1, PEMT, PES1, PEX10, PEX14, PEX19, PEX5, PEX6, PFKP, PGAP2, PGAP3, PGBD2, PGM2L1, PGM3, PGRMC1, PHACTR4, PHETA2, PHF1, PHF10, PHF19, PHF6, PHF7, PHGDH, PHKA2, PHOSPHO2, PHTF1, PHTF2, PHYH, PIAS3, PIBF1, PIGBOS1, PIGK, PIGL, PIGQ, PIGS, PIGV, PIK3CA, PIK3R6, PIM1, PIP5K1C, PITRM1, PJVK, PKIG, PKMYT1, PLAA, PLAC9, PLAGL1, PLCXD1, PLD1, PLEKHA5, PLGRKT, PLPP5, PM20D2, PMM2, PMPCA, PMS1, PNKP, PNMA1, PNMT, PNPT1, POC1A, POC1B, POC5, PODXL2, POLA2, POLD1, POLD2, POLDIP3, POLG2, POLM, POLQ, POLR1A, POLR1C, POLR1E, POLR2B, POLR2C, POLR2J3, POLR2M, POLR3D, POLR3E, POLRMT, POMT1, PPIE, PPIL1, PPM1K, PPME1, PPP1R35, PPP3CC, PPP6R3, PPRC1, PRAF2, PRELID2, PRELID3A, PREPL, PRF1, PRG2, PRIM1, PRIM2, PRIMPOL, PRKAB1, PRKAG1, PRKAR1B, PRKCI, PRKCQ, PRMT3, PRMT5, PRMT6, PRMT7, PRORP, PROSER1, PRPF18, PRPS1, PRPS2, PRR14L, PRRC1, PRSS57, PRUNE1, PRXL2A, PRXL2B, PSMD5, PSMG1, PSMG3, PSPH, PTBP2, PTCD3, PTCH2, PTGDR2, PTGER2, PTK7, PTPN7, PTPN9, PTPRCAP, PTS, PTTG1, PUS7L, PXMP2, PYCR1, PYROXD2, QSOX1, QTGAL, R3HDM1, RAB13, RAB2B, RAB33A, RAB37, RAB3D, RAB3GAP1, RAB3IP, RAB40C, RAB44, RABEPK, RABL2A, RABL2B, RAC3, RAD50, RAD51AP1, RAD51B, RAD51C, RALGAPA2, RALGPS2, RAMAC, RANGAP1, RANGRF, RAPGEF2, RAVER1, RBBP5, RBBP8, RBFA, RBM10, RBM12B, RBM15B, RBM19, RBM28, RBM41, RBM43, RBM45, RBM48, RBMX2, RC3H2, RCC1, RCC1L, RCCD1, RCL1, RCN1, RCN2, REC8, RECQL4, REV3L, REXO4, REXO5, RFC2, RFC3, RFC4, RFC5, RFX3, RFX5, RFX7, RGP1, RHBDD2, RHBDD3, RHEX, RHNO1, RHOBTB3, RHOH, RIF1, RIMKLB, RINT1, RIOK2, RIPK1, RITA1, RMI1, RMI2, RMND1, RMND5A, RMP24, RMP64, RNASEH1, RNASEH2A, RNF121, RNF144A, RNF168, RNF2, RNF20, RNF24, RNF25, RNFT1, RNGTT, RP9, RPA1, RPAP2, RPIA, RPL39L, RPP25L, RPP30, RPS6KA5, RPUSD1, RRM1, RRM2, RRN3, RRP1B, RRS1, RSBN1, RSPRY1, RTCA, RUNX2, RUSC1, RUSF1, RUVBL1, RWDD2B, RWDD3, RWDD4, RXYLT1, RYK, S1PR4, SAC3D1, SACK1D, SACK1F, SACS, SAE1, SAMD13, SANBR, SAP130, SAP30, SARS2, SART1, SATB1, SAXO6, SBNO1, SCAF8, SCAI, SCAP, SCCPDH, SCD, SCFD1, SCMH1, SCOC, SCRN2, SCRN3, SCYL1, SCYL2, SDE2, SDHAF3, SEC22B, SEC22C, SEC23A, SEC24B, SEC24D, SEMA4C, SEMA4D, SENP5, SENP7, SEPSECS, SEPTIN1, SEPTIN11, SEPTIN8, SERF1A, SERF1B, SERPINE2, SERPING1, SERPINH1, SERPINI1, SETD1A, SETD6, SETD9, SFR1, SFXN1, SFXN2, SGF29, SH2D2A, SHLD1, SHPRH, SHQ1, SIGMAR1, SIK2, SIN3A, SIRT5, SKA3, SKIC2, SKP2, SLA2, SLC10A3, SLC14A1, SLC16A1, SLC16A10, SLC18A2, SLC1A4, SLC22A16, SLC24A3, SLC25A13, SLC25A14, SLC25A17, SLC25A20, SLC25A22, SLC25A26, SLC25A38, SLC27A2, SLC27A5, SLC29A1, SLC2A4RG, SLC30A7, SLC35B1, SLC35B2, SLC35B3, SLC37A3, SLC37A4, SLC39A3, SLC39A4, SLC39A7, SLC39A8, SLC39A9, SLC41A3, SLC43A1, SLC45A3, SLC4A8, SLC50A1, SLC5A6, SLC60A2, SLC67A2, SLC7A1, SLC7A5, SLF1, SLMAP, SMARCA1, SMARCAD1, SMARCAL1, SMARCD1, SMC2, SMC4, SMG6, SMIM1, SMIM19, SMIM24, SMIM8, SMN1, SMN2, SMPD1, SMPD4, SMTN, SMYD3, SNAPC1, SNAPC3, SNRNP48, SNRPN, SNTB1, SNUPN, SNX14, SOCS1, SOCS2, SORD, SPAG16, SPART, SPATA33, SPATC1L, SPATS2, SPC25, SPDL1, SPICE1, SPIN2B, SPINK2, SPOUT1, SPPL2B, SPRYD4, SPTBN1, SPTY2D1, SQLE, SRD5A3, SRPK1, SRSF8, SS18, SSBP3, SSBP4, SSH3, SSX2IP, ST3GAL3, ST3GAL4, ST8SIA6, STAM, STAP1, STARD10, STAT5B, STAU2, STK16, STK26, STK32C, STK38, STMN3, STN1, STRADB, STRBP, STT3A, STX17, STXBP3, STXBP5, SUGP1, SUOX, SUPT20H, SVIP, SVOPL, SWI5, SYNGAP1, SYT11, SYTL1, TAB1, TAF1B, TAFA2, TARS3, TAX1BP3, TBC1D10C, TBC1D13, TBC1D20, TBC1D23, TBC1D31, TBCC, TBCD, TBCK, TBL3, TBP, TBPL1, TCAIM, TCEAL8, TCEANC2, TCF3, TCTA, TDP2, TELO2, TEN1, TERF1, TESMIN, TESPA1, TEX30, TFAP4, TFB1M, TFDP2, TFPI, TFR2, TGDS, TGIF1, TGIF2, THEM6, THG1L, THOC3, THOC5, THOP1, THRA, THUMPD1, THUMPD2, TIA1, TIFA, TIGD2, TIMELESS, TIMM22, TIMM9, TIMP3, TIPE1, TIPIN, TK1, TKFC, TM7SF2, TM7SF3, TMA16, TMCO6, TMED1, TMED8, TMEM101, TMEM102, TMEM106C, TMEM126B, TMEM14A, TMEM161A, TMEM181, TMEM184C, TMEM185B, TMEM187, TMEM214, TMEM216, TMEM218, TMEM220, TMEM237, TMEM242, TMEM263, TMEM38B, TMEM39A, TMEM41A, TMEM41B, TMEM43, TMEM68, TMEM79, TMEM9, TMEM97, TMIGD2, TMSB15B, TMTC4, TMX2, TNFRSF19, TNIK, TNRC6C, TOE1, TOGARAM1, TOMM70, TOP2A, TOPBP1, TOPORS, TOR1A, TOR1AIP2, TOR1B, TOX, TP53BP1, TP53BP2, TP53I13, TP53I3, TP53RK, TPCN2, TPGS2, TPSAB1, TPSB2, TPSD1, TPX2, TRAF3IP2, TRAF4, TRAF5, TRANK1, TRAPPC6B, TRIB2, TRIM24, TRIM37, TRIM56, TRIM58, TRIM65, TRIM73, TRIP13, TRIQK, TRMT10B, TRMT13, TRMT1L, TRMU, TRNT1, TRO, TROAP, TRPM7, TRPT1, TRUB2, TSC22D1, TSEN15, TSEN2, TSEN54, TSFM, TSLIG3C, TSNAX, TSPAN2, TSPAN32, TSR1, TSR2, TST, TSTD1, TTC19, TTC27, TTC32, TTC33, TTC38, TTC4, TTF2, TTI2, TTLL10, TTLL7, TUBB6, TUBE1, TUBG1, TVP23B, TWSG1, TXLNG, TXNDC9, TXNRD1, TYMS, TYW5, TZMP1, UBA5, UBE2C, UBE2S, UBE2T, UBE4B, UBFD1, UBL4A, UBN2, UBQLN4, UBR1, UBR5, UBR7, UBXN2A, UBXN7, UCHL5, UGDH, UGGT1, UHRF1, UHRF2, UMAD1, UMPS, UNC13D, UNC45A, UNG, UNK, UPF3B, UQCC1, UQCC4, UQCC6, UQCRHL, URI1, UROS, USB1, USP11, USP14, USP20, USP38, USP45, USP47, USP5, UXS1, VAT1, VEZT, VILL, VPS13A, VPS16, VPS37A, VPS37B, VRK1, VSIG10L, VTA1, VWA5A, WARS2, WASHC5, WDHD1, WDR12, WDR13, WDR18, WDR24, WDR3, WDR46, WDR48, WDR54, WDR6, WDR73, WDR75, WDR76, WDR83, WDSUB1, WFDC1, WIZ, WRAP53, WWOX, XAB2, XPOT, XRCC1, XTBD1, XXYLT1, YARS1, YDJC, YEATS4, YIPF2, YIPF5, YLPM1, ZBED8L, ZBTB16, ZBTB20, ZBTB33, ZBTB35, ZBTB44, ZBTB45, ZBTB49, ZC3H4, ZC3H6, ZC3H8, ZC3HC1, ZCCHC17, ZCCHC7, ZCCHC9, ZDHHC21, ZDHHC24, ZDHHC4, ZDHHC9, ZFAND1, ZFAND4, ZFP64, ZFP90, ZFX, ZFY, ZGRF1, ZKSCAN1, ZMPSTE24, ZMYM5, ZMYND11, ZMYND8, ZNF10, ZNF100, ZNF107, ZNF134, ZNF138, ZNF141, ZNF146, ZNF184, ZNF195, ZNF236, ZNF248, ZNF260, ZNF266, ZNF277, ZNF281, ZNF282, ZNF3, ZNF302, ZNF326, ZNF346, ZNF350, ZNF394, ZNF395, ZNF397, ZNF410, ZNF419, ZNF426, ZNF429, ZNF431, ZNF44, ZNF444, ZNF445, ZNF451, ZNF473, ZNF493, ZNF506, ZNF512, ZNF518B, ZNF521, ZNF544, ZNF550, ZNF561, ZNF568, ZNF574, ZNF586, ZNF599, ZNF606, ZNF609, ZNF618, ZNF621, ZNF622, ZNF627, ZNF639, ZNF654, ZNF66, ZNF664, ZNF667, ZNF668, ZNF669, ZNF680, ZNF681, ZNF69, ZNF691, ZNF692, ZNF695, ZNF701, ZNF711, ZNF736, ZNF737, ZNF738, ZNF749, ZNF765, ZNF766, ZNF768, ZNF773, ZNF830, ZNF84, ZNF846, ZNF85, ZNF875, ZNF90, ZNF92, ZNHIT6, ZNRF1, ZSCAN18, ZSCAN26, ZW10, ZWINT
Column: EMS211310-supplement-Table_S1.xlsx-C2-Eosinophil

Paper: PMC7618435 (part 6 of 11)
